Paper: PMC8433453
Source: Rummagene, which extracts columns of genes from supplementary tables. Genes are given as human symbols even where the study used another organism, and not in the table's order.

Column: 41523_2021_329_MOESM4_ESM.xlsx-Array_Healthy_Vs_LumA-DIFFERENTIALLY_CO-EXPRESSED_GENES
Caption: Finally, D1 differential co-expression between healthy breast tissues and Her**2**  Supplementary Data 2
Genes (320): AARS1 ABHD15 ABLIM1 ACACA ACADL ACAT1 ACBD5 ACLY ACO2 ACOT4 ACOX1 ACOX2 ACSL1 ACSS2 ACSS3 ADCY6 ADIPOR1 ADIPOR2 ADRA2A ADRB1 AFF1 AGPAT2 AIFM2 ALAD ALDH3A2 ALPK3 AMZ2 AP1M1 APOB APPBP2 ARL2BP ARL6IP5 ARPC1A ASAH1 ASCC2 ASH1L ASPH ASPNAT ASS1 ASXL3 ATP2B4 ATP6AP2 ATP6V1E1 BCAP31 BCL2L13 BLTP2 BMP2 BMPR2 BNIP3L BOLA3 BRD7 BST1 BTD BTG2 C19orf12 C8orf33 C8orf34 CAP2 CAT CCDC124 CCDC47 CCDC51 CCDC92 CEBPA CHSY1 CITED2 CKAP5 COG1 COPS7A CPT2 CS CTSA CYC1 CYP4B1 CZIB DCX DECR1 DGAT1 DGAT2 DHRS3 DLAT DOLK DTX1 DUSP19 EBAG9 ECHS1 EDEM2 EHD2 EIF2B1 ELMO2 ELMOD3 EMP2 EPAS1 EPHX1 ETFA ETV5 F7 FADS3 FAH FAM169A FASN FLII FMOD FTSJ1 FUCA2 FZD4 GCLC GCNT1 GFPT1 GHITM GLRX2 GLUD2 GLUL GNA12 GORASP2 GPC3 GPC6 GPI GPRIN2 GPS2 GPT2 GPX4 GRAMD4 GRIP1 GSE1 GTF2A1 GUK1 GYS1 HECTD3 HIPK2 HOXB7 HSPB6 HSPB7 HTATSF1 HYAL2 IARS2 IDH1 IGF2R ISCA2 ITGB8 ITM2B ITPK1 KCNQ3 KCTD6 KHNYN KLHDC8B KLK13 LEKR1 LEPROTL1 LGALS12 LGALS3 LIPE LPCAT4 LPGAT1 LSG1 LSM10 LSM14A LYST M6PR MAN2B2 MAOA MDH1 MGST1 MID1IP1 MLEC MLX MOCS1 MORC4 MPV17 MRPL34 MRPS12 MRPS15 MRPS7 MTCH2 MTUS1 MYCBP2 MYO1C NALCN NBN NCSTN NDUFA12 NDUFAF3 NDUFS1 NDUFV2 NFE2L1 NPAS2 NPLOC4 NPR1 NRG1 NSD1 NSDHL OCEL1 OPHN1 ORMDL3 PAPSS2 PARVB PCK2 PCMT1 PCTP PCYOX1 PDK2 PDPK1 PEX19 PFKFB1 PIK3R4 PIKFYVE PIR PLAAT5 PLIN1 PNPLA2 PODNL1 PON2 POR PPFIA2 PPP1R11 PPP1R16B PPP2R5A PREB PRELID2 PRELP PRKAR2B PRKCD PSMD1 PSMD8 PTHLH PTPRF PYGL QDPR RAB36 RAD23A RAPGEF5 RASL11B RBL2 RBM17 RETSAT RGS3 RHOBTB3 RIPPLY3 RLN1 RMND5B RNF123 RNF130 RPN2 RPRD2 RTN3 SCD SCFD1 SCO1 SDHA SDHB SDR42E1 SEC31A SEC63 SERINC3 SERPINF1 SETD3 SGCG SLC13A2 SLC16A2 SLC1A5 SLC24A2 SLC25A18 SLC25A28 SLC28A3 SLC29A1 SLC29A4 SLC7A10 SNAPIN SNCG SNRNP27 SRGAP3 SRP68 ST6GAL2 STAC STEAP4 STRBP STRC SUN2 SYNGR2 TAC1 TACO1 TBC1D20 TBC1D9B TESK1 TEX10 THRSP TIMP3 TKT TMED2 TMED4 TMEFF2 TMEM109 TMEM120A TMEM132C TMEM138 TMEM156 TMEM47 TOLLIP TPST2 TRIM46 TSKU TSPAN3 TTC23L TTC9 TTL TXNDC12 TYRO3 TYSND1 UBE2N UQCRC1 USP21 USP30 VAPB VEGFB VEGFC VPS39 WDFY1 ZNF236 ZNF746 ZPLD1

Column: 41523_2021_329_MOESM4_ESM.xlsx-Array_Healthy_Vs_LumB-DIFFERENTIALLY_CO-EXPRESSED_GENES
Caption: Finally, D1 differential co-expression between healthy breast tissues and Her**2**  Supplementary Data 2
Genes (607): AASDHPPT ABCA6 ABCC8 ABCD2 ABHD15 ABLIM1 ACADL ACAT1 ACBD5 ACLY ACO1 ACOX1 ACOX2 ACSL1 ACSS3 ACVR1C ADD1 ADD3 ADH1C ADIPOQ ADIPOR1 ADIPOR2 ADRA2A ADRB1 AFAP1L1 AFF1 AGPAT2 AHCTF1 AIDA AIFM2 AKAP1 AKNA AKTIP ALAD ALDH3A2 ALPK3 AMZ2 ANGEL2 ANGPTL2 ANKS1A ANKS1B ANO6 ANTXR2 ANXA5 AOC3 AP1M1 APBB1IP APOB APOOL APPBP2 AQP1 ARHGAP21 ARHGAP31 ARL2BP ARL6IP5 ARMC1 ARMC9 ASCC2 ASF1A ASH1L ASPH ASPHD1 ASPNAT ASS1 ATOH8 ATP11C ATP2B4 ATP6AP2 ATP6V1E1 BCAP31 BCL2L13 BHMT2 BMP2 BMPR1A BMPR2 BNIP3L BOLA3 BRD7 BRI3 BST1 BTD BTG2 C14orf180 C19orf12 C2CD2 C2orf76 C6orf120 C8orf33 C8orf34 CABYR CADM4 CALHM2 CAMK2B CAMTA1 CAP2 CAPN2 CAPZA2 CASKIN1 CASP8AP2 CAT CAV1 CAV2 CBLN2 CCDC110 CCDC157 CCDC3 CCDC30 CCDC47 CCDC50 CCDC59 CCDC69 CCDC80 CCDC92 CCN1 CCN5 CD109 CDC123 CDCP1 CDO1 CEBPA CELF2 CELF5 CERT1 CFAP20 CFAP96 CIDEA CIDEC CITED2 CKMT2 CLDN5 CLEC14A COBL COG1 COIL COPS7A CPEB3 CPNE2 CRABP1 CREB3L2 CREBL2 CS CSDE1 CSGALNACT1 CTSO CUTC CYC1 CYP27B1 CYP4B1 CYS1 CZIB DAAM2 DAD1 DCAF5 DDAH1 DDX59 DECR1 DEGS1 DGAT1 DGAT2 DHRS3 DIP2C DLAT DNAJC12 DOCK11 DTNB DTX1 DUSP1 DUSP19 DVL3 EBAG9 EBF3 ECHDC3 ECHS1 EDNRA EEA1 EGFR EHD2 EIF2B1 ELMOD3 EPAS1 EPDR1 EPHA7 EPHX1 EPS8 ERGIC2 ETFA ETV5 FADS3 FAH FAM169A FBLN5 FBXL12 FBXO15 FBXO17 FDX1 FHDC1 FHL1 FILIP1L FKBP9 FLI1 FMOD FNTA FOS FOXO1 FSAF1 FSTL3 FTH1 FTSJ1 FUCA2 FUT2 FXYD1 FYCO1 FYN FZD4 G0S2 GALNT5 GAS1 GCLC GCNT1 GDF10 GHITM GIMAP1 GIMAP4 GIMAP7 GIMAP8 GLB1L3 GLDC GLRX2 GLRX3 GLUD2 GLYAT GNA12 GNAL GORASP2 GPAM GPC3 GPC6 GPD1 GPHRB GPI GPIHBP1 GPN3 GPR146 GPX3 GPX4 GRAMD4 GSE1 GTF2A1 GUK1 GYPC HEBP2 HLF HMGB1 HOOK3 HOXA10 HOXB7 HOXC6 HOXD12 HSD11B1 HSD17B11 HSPB6 HSPB7 HTATSF1 HYAL2 IARS2 ID3 IDH1 IDH3A IGF2R IGFBP5 IGSF10 IL15RA IL1R1 IL40 IQUB ISCA2 ISCU ITM2B ITPK1 KCNB1 KCNIP2 KCNJ8 KCNQ3 KHNYN KIAA2013 KLB KLF2 KLF8 KLHDC2 KLHDC8B KLHL20 KPNA3 KSR2 LCA5L LEKR1 LEP LETM2 LGALS12 LGALS3 LIMA1 LIPE LIX1L LPCAT4 LPGAT1 LRP2 LRRC46 LRRC56 LSG1 LSM14A LSM6 LYAR LYST M6PR MAF1 MAOA MAP3K9 MAP7D3 MARVELD2 MBD2 MBTPS1 MDFIC MDH1 ME1 MED30 MFAP4 MGST1 MGST3 MID1IP1 MLX MLXIPL MMD MMP28 MMRN2 MOCS1 MORC4 MPV17 MRAP MRPL13 MRPL15 MRPL49 MRPS10 MRPS12 MRPS15 MRPS28 MRPS6 MRPS7 MTDH MTUS1 MXRA8 MYADM MYCBP2 MYH10 MYO1C MYO5B N4BP1 NALCN NAV3 NBN NCOA3 NDN NDUFA12 NEK7 NFATC3 NFE2L1 NFYB NINJ2 NMB NOL4 NPAS2 NPR1 NPR2 NQO1 NR6A1 NRBP1 NRN1 NRXN3 NSD1 NT5C3A NTAN1 OPHN1 ORMDL3 PAIP2 PAPSS2 PAQR7 PARP4 PARVB PCBD2 PCK1 PCMT1 PCOLCE2 PCTP PCYOX1 PDE3B PDE8B PDHA1 PDK2 PEX11A PEX19 PFDN2 PFKFB1 PGM3 PIK3CA PIK3R4 PIKFYVE PIPOX PIR PLBD1 PLEKHH1 PLIN1 PLIN4 PLS3 PNPLA2 POMT2 POR POU2F3 PPARG PPFIA2 PPP1R11 PPP1R15B PPP1R16B PPP2R2A PPP2R3C PPP2R5A PRDX6 PREB PRELID2 PRELP PRKAR2B PRKCD PRRT3 PSMD1 PSMD7 PSMD8 PTER PTHLH PTPN11 PTPN4 PYGL RAB2B RAD23A RARRES2 RASEF RASSF4 RBL2 RBM17 RBP4 RECQL RETSAT RFTN1 RHOBTB3 RHOQ RIPPLY3 RLN1 RNF13 RNF130 RNF139 RNF146 ROBO1 ROGDI RPRD2 RPS6KC1 RSU1 RXRA S1PR1 SCD SCFD1 SDHA SDHD SDR42E1 SEC23A SEC31A SEC63 SEMA3C SEPHS1 SERINC1 SERINC3 SERPINF1 SERPING1 SEZ6L SFN SFT2D1 SGCG SH2D3C SH3BP5 SH3D19 SHE SHOX2 SIX1 SLC10A3 SLC15A4 SLC16A14 SLC16A2 SLC19A3 SLC1A3 SLC1A5 SLC25A1 SLC25A18 SLC25A28 SLC25A43 SLC29A1 SLC29A4 SLC66A3 SLC7A10 SLFN11 SNCG SNN SNRNP27 SNTB2 SNX10 SNX3 SNX4 SNX5 SNX9 SOD3 SPRY1 SRGAP3 SSB SSH2 SSPN SSX2IP STAP2 STEAP1 STEAP4 STK17B STON1 STRADB STRBP STRC STYX SUMO3 SUN2 SUSD4 SVEP1 SYT13 TAB2 TACC1 TAF3 TBC1D20 TBPL1 TBX15 TEF TERF1 TESK1 TGFBR2 THG1L THRSP TIGD4 TIMP2 TIMP3 TINAG TKT TMC4 TMED2 TMEFF2 TMEM109 TMEM125 TMEM126A TMEM126B TMEM132C TMEM135 TMEM138 TMEM14B TMEM156 TMEM37 TMEM47 TMT1A TMTC1 TNS1 TOMM22 TPST2 TRIM46 TSC22D3 TSEN15 TSKU TTC23L TTC9 TULP3 TXNIP TYRO3 TYSND1 UBE2A UBE2N UPF2 USP21 USP30 USP43 UVRAG VEGFB VEGFC VPS29 VTI1B WASF3 WDFY1 WIPI1 YIPF5 ZBTB16 ZC3H15 ZCCHC24 ZEB1 ZFHX3 ZFP36 ZFYVE16 ZG16B ZNF236 ZNF275 ZNF704 ZSWIM5

Column: 41523_2021_329_MOESM4_ESM.xlsx-Array_Healthy_Vs_Basal-DIFFERENTIALLY_CO-EXPRESSED_GENES
Caption: Finally, D1 differential co-expression between healthy breast tissues and Her**2**  Supplementary Data 2
Genes (519): AASDHPPT ABCC6 ABCD2 ABHD15 ABLIM1 ACADS ACAT1 ACBD5 ACLY ACOX1 ACOX2 ACSS3 ACVR1C ADCY6 ADH4 ADHFE1 ADIPOR1 ADIPOR2 ADRA2A AFF1 AGPAT2 AIFM2 AKAP1 AKNA ALAD ALDH3A2 ALPK3 ANKFY1 ANKIB1 ANKS1A ANXA6 AP1M1 APOB APPBP2 APPL1 AREG ARHGAP17 ARHGAP21 ARL2BP ARL6IP5 ARPC1A ARRB1 ARSJ ASAH1 ASCC2 ASH1L ASPH ASPNAT ASXL3 ATOH8 ATP2B4 ATRX ATXN2 BCL2L13 BDNF BECN1 BMPR2 BNIP3L BOK BPHL BRD7 BRI3 BRIP1 BTG2 C14orf180 C19orf12 C1orf74 C2CD2 C6orf89 CALCOCO1 CAMTA1 CAP2 CCDC50 CCDC92 CD34 CD99L2 CDAN1 CDC16 CDCP1 CDKN3 CDO1 CEBPA CERT1 CFAP96 CHST14 CHSY1 CITED2 CKAP5 CLCN6 CLCN7 CLDN5 CLEC14A CLEC4D COG1 COPB1 COPS7A COQ6 CRABP1 CREBL2 CRY2 CRYM CRYZL1 CS CSGALNACT1 CUL2 CUL5 CYP27B1 CZIB DAAM2 DBP DCAF5 DDAH2 DGAT2 DHRS7B DIAPH3 DIP2C DOCK6 DOLK DTX1 DUSP19 DVL2 DVL3 DYNC1LI2 E2F7 EBF3 ECHDC3 EEA1 EEPD1 EHMT2 EIF2AK2 EIF2B1 EIF2S2 ELAVL2 ELMOD3 EME1 ENOX2 EPAS1 EPB41 EPHA7 EPHX1 EPHX4 ERCC3 ERGIC1 ESF1 ESYT3 ETV5 EXOC6B EZH1 FADS3 FAH FAM169A FANCC FBLN5 FBN2 FBXL12 FBXO15 FCHO2 FCRL2 FGD2 FLII FMOD FN1 FOLH1 FOS FREM2 FRMD4A FSTL3 FTH1 FTSJ1 FXR2 FYCO1 FYRD1 FZD4 GATAD1 GCLC GCNT1 GDF10 GINS2 GLB1L3 GLDC GLUD2 GNA12 GORASP1 GPAM GPC3 GPD1 GPD1L GPIHBP1 GPR137C GPR146 GPS2 GPX4 GRAMD4 GRIN2A GSE1 GSK3B GSTM4 GTF2A1 GTPBP3 GYPC HAPLN3 HECTD3 HIF1AN HIP1 HIPK2 HMGB1 HNF4G HOOK2 HS3ST4 HSPA12B HSPA4L HSPB6 HSPB7 HTR2A HYAL2 IARS2 IDH1 IFT54 IGF2R IHO1 IL40 INO80 INPP5K ISCU ITGA7 ITM2B KBTBD8 KCNG1 KCNIP2 KCNQ3 KCNS2 KCNV1 KCTD6 KDM3B KHNYN KIAA1549L KIAA1671 KIF26B KLB KLF15 KLF8 KLHDC8B KLHL20 LETMD1 LGALS12 LIMA1 LINGO2 LIPE LMCD1 LMF1 LPCAT4 LRRN4 LSG1 LSM14A LYST M6PR MAGEC1 MAN2B2 MAOA MAPK10 MARVELD2 MAST3 MCM4 MCRS1 MECP2 MED12 MED27 MEFV MEGF10 MESP2 MGST1 MIB1 MID1IP1 MKNK2 MLEC MLX MLXIPL MMP13 MMP3 MMRN2 MOCS1 MORC4 MOXD1 MPV17 MRPS15 MTCH2 MTUS1 MYCBP2 MYCT1 MYH10 MYO1C NAGLU NAGPA NAV3 NCSTN NDUFAF3 NEK9 NFE2L1 NFYB NIN NMU NOTCH4 NPAS2 NPLOC4 NPM1 NPR1 NPRL3 NR1D2 NRXN3 NSRP1 NUDT3 OCRL OPHN1 OSBP P4HA3 PADI2 PALM PALMD PAX6 PCBP1 PCDHB9 PCYOX1 PDE3B PDE4A PDE8A PDE8B PDK2 PDPK1 PECR PEX19 PEX5 PFKFB1 PIK3C2B PIK3R4 PIKFYVE PJA2 PKDCC PKN2 PLAAT3 PLAAT5 PLAC1 PLEKHG4 PLIN1 PLIN4 PLIN5 PNPLA2 POLDIP2 POLI POLM POR POU4F1 PPFIA2 PPP1R11 PPP1R12C PPP1R16B PREB PRELP PRKAR2B PRKCD PRPF8 PSMA8 PSMD1 PSTK PTHLH PTPRF PXK PYGL RAB2B RAB3GAP1 RAB5B RAD23A RAMP2 RAPGEF3 RAPGEF5 RASL11B RASSF4 RBL2 RBM17 RBMS2 RBPMS2 RETSAT RGS5 RHBDD1 RIPPLY3 RNF123 RNF13 RPL27A RPL38 RPLP1 RPLP2 RPRD2 RPRM RPS10 RPS11 RPS21 RPS29 RSBN1 RTN3 RXRA S1PR1 SCG5 SCO1 SCRG1 SDHA SDR42E1 SEC31A SEC63 SERINC3 SERPINE2 SFN SFXN5 SGCG SH2D3C SH3GL3 SHISA9 SIRT3 SIX1 SLC10A3 SLC16A2 SLC19A3 SLC25A18 SLC25A28 SLC29A4 SLC2A1 SLC39A12 SLC48A1 SLC7A10 SMCR8 SNCG SNTA1 SNX15 SNX22 SOX30 SPATA24 SPRYD3 SRGAP3 SSPN SSX2IP ST6GAL2 STAC STARD6 STEAP4 STK25 STK31 STMN1 STRADB SUOX SYCP1 SYNGR2 SYNPO TAF3 TBC1D9B TEF TESK1 THG1L TKT TMED2 TMED4 TMED8 TMEFF2 TMEM109 TMEM120B TMEM132C TMEM156 TMEM59 TNC TNFRSF25 TNPO3 TOLLIP TOM1L2 TP53I11 TPBG TPMT TPST2 TRAK2 TRIM46 TRMT61A TSEN15 TSKU TSPAN14 TSPAN3 TTC17 TTC9 TUBG2 TULP3 TXNIP TYRO3 TYSND1 UBASH3B UBE2N USP21 USP30 USP33 UVRAG VEGFB VEPH1 VIPR2 VPS13D VPS39 VPS72 VSNL1 WDR36 WIPI1 WIPI2 YARS1 ZBTB16 ZC3H7A ZCCHC24 ZFR2 ZNF236 ZNF275 ZNF280B ZNF318 ZNF398 ZNF740 ZNF746 ZNF76 ZPLD1 ZZEF1

Column: 41523_2021_329_MOESM4_ESM.xlsx-Array_Healthy_Vs_Her2-DIFFERENTIALLY_CO-EXPRESSED_GENES
Caption: Finally, D1 differential co-expression between healthy breast tissues and Her**2**  Supplementary Data 2
Genes (518): ABCC6 ABHD15 ABI2 ABLIM1 ACADL ACAT1 ACBD5 ACLY ACO2 ACOT4 ACOX2 ACSL1 ACSS3 ACVR1C ADAM32 ADCY6 ADH4 ADHFE1 ADIPOR1 ADIPOR2 ADRA2A AFAP1L1 AFF1 AGMAT AGPAT2 AIFM2 AKAP1 ALAD ALDH3A2 ALDH4A1 ALOXE3 ALPK3 AMZ2 ANG ANKS1A ANXA7 AP1M1 APLF APOA5 APOB APPBP2 AQP1 ARAF ARHGAP17 ARHGAP21 ARHGAP31 ARL2BP ARMC1 ASAH1 ASCC2 ASH1L ASPH ASS1 ATP6V0C ATP6V0D2 ATPAF1 ATXN2 AVPI1 BCAP31 BCL2L13 BCL2L2 BDNF BECN1 BICD1 BMPR2 BNIP3L BOK BRD7 BRD8 BRI3 BRIP1 BTBD2 BTD BTG2 C10orf67 C14orf180 C19orf12 C2CD2 C6orf120 C6orf89 CALCOCO1 CAMTA1 CAP2 CBLN2 CCDC47 CCDC50 CCDC92 CD34 CD99L2 CDC16 CDCP1 CDH2 CDO1 CEBPA CELF4 CERT1 CFAP46 CHCHD10 CHST14 CHSY1 CIDEC CITED2 CLCA4 CLCN6 CLCN7 CLEC14A COBLL1 COG1 COPS7A COQ6 CRABP1 CREB3L2 CRTAP CRY2 CRYM CRYZL1 CS CSDE1 CSMD3 CTDSP1 CUTC CYB5D2 CYB5R1 CYP27B1 CZIB DAAM2 DAZAP2 DBP DCAF5 DDA1 DDB1 DECR1 DGAT1 DGAT2 DHRS3 DIP2C DIS3L DIXDC1 DOLK DPYSL5 DTX1 DUSP19 DVL2 DVL3 DYNC1LI2 E2F7 EBF3 ECHDC3 ECHS1 EEA1 EIF2AK2 EIF2B1 ELAVL2 ELMOD3 EME1 EMP2 EPAS1 EPHA7 EPHX1 EPHX2 ERCC3 ESF1 ETV5 EXOC6B EZH1 FADS3 FAH FAM107A FANCC FBLN5 FBN2 FBXL12 FBXL3 FCHO2 FCRL2 FGD2 FMOD FOLH1 FOS FTSJ1 FUT2 FXR2 FXYD1 FZD3 FZD4 GAS2L1 GATAD1 GCLC GCNT1 GET3 GHITM GINS2 GLB1L3 GLUD2 GLUL GNPTG GORASP1 GORASP2 GPC3 GPD1 GPIHBP1 GPR137C GPR146 GPRIN2 GPS2 GPX4 GRAMD4 GRIN2A GRIP1 GSE1 GSK3B GSTM4 GTF2A1 GTPBP3 GYS1 HACL1 HECTD3 HIBADH HLF HOMER1 HOOK2 HOXB2 HOXC6 HSDL2 HSPA4L HSPB6 HSPB7 HYAL2 IARS2 IDH1 IGDCC3 IHO1 IL40 INPP5K IQGAP3 ISCU ITGA2B ITM2B ITSN1 KBTBD8 KCNH2 KCNIP2 KCNQ3 KCNS2 KCTD6 KHNYN KIAA1549 KIAA1549L KIF18A KIF26B KIF6 KLB KLF2 KLF8 KLHDC8B KLHL20 LEPROT LGALS12 LGALS3 LIMA1 LINGO2 LIPE LPCAT4 LRRN4 LSM14A LYST MAN2B2 MAOA MAP7D3 MAST3 MBD4 MBTPS1 MCF2 MCM4 MCRS1 MECP2 MEFV MEGF10 MGST1 MICAL2 MID1IP1 MKNK2 MLX MMP13 MMP3 MMRN2 MOCS1 MPV17 MRPL16 MRPL34 MRPL49 MRPS15 MTCH2 MTUS1 MYCBP2 MYCT1 MYO1C MYO5B NAGLU NAGPA NAV3 NCAPG NCSTN NDUFAF3 NDUFV3 NEK2 NFYB NME6 NMU NOL4 NOS3 NPLOC4 NPR1 NR1H2 NRXN3 NSRP1 NXPH2 OCEL1 OPHN1 OSBP OSGEPL1 P4HA3 PALM PALMD PC PCBP1 PCDHB9 PCYOX1 PDE4A PDE8B PDK2 PDXK PEBP1 PECR PEX11A PEX19 PEX5 PFKFB1 PGM1 PIK3C2B PIK3R4 PIKFYVE PIM3 PIPOX PJA2 PLAAT3 PLAAT5 PLIN1 PLIN4 PLIN5 PNPLA2 PON2 POR PPFIA2 PPP1R11 PPP1R16B PPP2R5A PRDX6 PREB PRELP PRKAR2B PRKCD PSMD1 PSMD11 PSTK PTER PTHLH PTPN3 PYGL QSOX1 RAB14 RAB2B RAB3GAP1 RAB5B RAB8A RAD23A RAMP2 RAPGEF5 RASL11B RBMS2 RBP4 RETSAT RGS3 RHOBTB3 RIPPLY3 RMND5B RNF13 RNF183 RNF26 RNF32 RO60 RPL27A RPL38 RPRD1B RPRD2 RPS10 RPS11 RPS19 RPS21 RRAGA RSBN1 RTF1 RTN3 RXRA S1PR1 SCP2 SDHA SDHD SDR42E1 SEC16B SEC63 SERINC1 SERINC3 SERPINE2 SFN SFXN5 SH2D3C SH3GL3 SH3GLB1 SHE SIM2 SLC10A3 SLC11A2 SLC16A2 SLC1A5 SLC24A2 SLC25A28 SLC29A1 SLC29A4 SLC30A6 SLC35A4 SLC38A5 SLC48A1 SLC66A3 SLC7A10 SLCO1A2 SNCG SNTA1 SNX15 SNX17 SOD1 SPATA24 SPRYD3 SRGAP3 SSH2 ST6GAL2 ST8SIA5 STEAP4 STK25 STMN1 STMN4 STRADB STRC SUN2 SUOX SUSD4 TBC1D20 TBC1D5 TBC1D9B TCTA TEF TERF1 TESK1 THG1L THRSP TINAG TMED4 TMEFF2 TMEM109 TMEM120B TMEM132C TMEM138 TMEM158 TMEM203 TMEM59 TMT1A TNC TOM1L2 TOMM22 TOP1MT TOR1A TPMT TPST2 TRAK2 TRMT61A TRPC4 TRPC4AP TSC22D3 TSKU TSPAN14 TTC9 TXNDC12 TYRO3 TYSND1 UBASH3B UBE2N UHRF1 UNC5CL USP21 USP30 USP33 USP51 VEGFB VIPR2 VPS39 VSNL1 WDR36 WIPI1 YARS1 ZBTB16 ZC3H15 ZCCHC24 ZMAT4 ZNF106 ZNF236 ZNF436 ZNF746 ZNF76

Column: 41523_2021_329_MOESM4_ESM.xlsx-LumA_Vs_Basal-DIFFERENTIALLY_CO-EXPRESSED_GENES
Caption: Finally, D1 differential co-expression between healthy breast tissues and Her**2**  Supplementary Data 2
Genes (555): ABCA12 ABTB2 ACAN ACO2 ACOT7 ACSF3 ACTA1 ADAMTS13 ADHFE1 ADPRS AEBP2 AFMID AGFG2 AKAP8L AKAP9 ALKBH8 ALMS1 ANAPC11 ANKH ANKMY1 ANKRD23 ANKRD37 ANKS1B ANLN AP1S2 APRT AREG ARID2 ASB1 ASB10 ATL3 ATM ATP6V1C2 ATP6V1E1 ATP6V1G1 AURKA B2M BAZ2B BCAR1 BCAS1 BCL2L10 BCORL1 BHLHE41 BLTP1 BLVRB BMAL1 BRAF BRD10 C14orf180 C1QL1 C1RL C1orf116 C2CD2 C2orf68 CABP4 CALCOCO1 CCDC142 CCDC154 CCDC186 CCNA2 CCNB1 CCNB2 CCNE2 CDAN1 CDC20 CDCA2 CDK1 CDK13 CDKN1A CDKN3 CENPM CEP135 CHAF1B CHKA CHRDL2 CHRNA5 CKAP2L CKLF CKS2 CLASP2 CLCN7 CLIC1 CLNK CMYA5 CNNM4 COL11A2 COMMD8 COPB1 COQ2 COQ9 COX6B1 CP CRELD2 CRY2 CRYZL1 CSPG5 CST9 CSTF2 CTCFL CTPS1 CYC1 DBI DBP DCTN2 DDX50 DENND11 DEPDC1 DFFB DGKD DHODH DIAPH3 DIP2A DIP2B DIS3L2 DLC1 DLGAP5 DLX5 DNAJA4 DNAJC27 DNER DOCK1 DOK5 DTX3 DTYMK DYNC1LI2 E2F2 E2F4 E2F7 EEA1 EEF1D EEPD1 EIF1AD EIF2AK1 EIF2AK2 EIF3A EIF3E ELAVL3 ELL3 ELMO2 ELMOD3 ENPP1 ENTHD1 ESYT3 ETFB EXTL1 EZH1 F5 FAM171A1 FAM193B FANCI FANCM FAR2 FARP2 FBXL12 FBXL14 FBXO7 FBXW8 FGD2 FHIP1B FHL2 FIBCD1 FIP1L1 FN1 FOXJ2 FOXQ1 FRMD4A FRMD5 FSTL1 FUBP3 FXYD3 FYRD1 GADD45A GALNT13 GARNL3 GATA4 GCH1 GDPD2 GGH GJA3 GK5 GLB1L3 GLRX2 GMPS GPC6 GPD1L GPIHBP1 GPNMB GPR12 GPR19 GPSM2 GRAP GSDMC GTPBP3 GTPBP8 GUK1 H2AC8 HAPLN1 HAUS6 HCN2 HDAC4 HDC HIF1A HMCN2 HMMR HOOK2 HOPX HPCAL4 HPSE HRH1 HSD17B10 HSF2 IBSP ICMT IFT54 IGFBP5 IGFBP7 IGFBPL1 IHO1 IKBKB IL11 IL1RAP IMPA2 ING5 IRAK1 ITFG2 ITGA2B ITIH4 JMJD1C JMY KAT2A KBTBD12 KBTBD8 KDM3B KHDRBS1 KIAA0513 KIAA0753 KIAA0825 KIAA1671 KIF12 KIF20A KIF23 KIF26B KLF15 KLHDC1 KLHDC7A KPNA2 KRT6A KYNU LBP LCOR LEAP2 LEF1 LETMD1 LHX2 LMBR1L LMCD1 LMO7 LRP6 LRRC28 LRRC59 LRRN4 LUC7L2 LYPLA2 LZIC MANF MAP3K3 MCC MCM4 MCTS1 MECP2 MED12 MED18 MEFV MEGF10 MEGF11 MELK MFAP3L MGAM MGAT3 MGAT4A MICAL2 MICALL1 MIF MIOS MKI67 MKNK2 MMP1 MMP11 MMP13 MMP9 MRPL13 MRPL39 MRPL40 MRPS11 MTHFD2 MTMR14 MUC17 MYADM NANOS1 NARF NCAPG NDC80 NDUFA6 NDUFB8 NDUFB9 NEK6 NEK9 NETO2 NF1 NFIC NFIL3 NFIX NHLRC3 NIN NMU NNMT NPAT NPC1 NPY NR1D2 NR2C2 NSMCE2 NTAQ1 NUMB NUP133 NUP50 NUSAP1 OCIAD2 OFD1 OR2C1 OSBP P2RX2 PACSIN2 PADI1 PAICS PARD3 PARK7 PARP11 PCDH17 PCTP PDIA3 PDXDC1 PECR PER2 PER3 PEX5 PFAS PFKP PHC1 PHF1 PHF10 PHF2 PHKA2 PLAAT1 PLAGL1 PLAU PLEKHH3 PLIN5 PLOD2 PMP22 PNN PNP PNPLA7 POLL POLR2F POU2F1 POU4F1 PPARD PPM1B PRC1 PRDM11 PRDX4 PRKACA PRKCD PRSS33 PRSS8 PSMA4 PSMB2 PSMD14 PTRH2 PVR PXMP2 RAB32 RAD21 RAN RAPGEF3 RASGRF1 RASSF10 RBBP8 RBM34 RBM8A RBX1 RCCD1 RDH11 RECQL5 REV1 RHEBL1 RHO RHOBTB3 RHOC RIMS2 RLBP1 RNF139 RNF24 RPGR RPL36A RPLP1 RPP25 RPP40 RPRM RPS19BP1 RPS21 RPS27 RRM2 RYR1 S100A16 S100A6 SACK1A SCAI SCFD2 SCG5 SDR16C5 SERPINB8 SETD3 SETX SFN SFXN5 SGK2 SH3GL2 SH3GLB2 SHROOM1 SIK3 SIRT1 SIRT3 SLC2A1 SLC35F3 SLC36A4 SLC39A5 SLC41A1 SLC4A7 SLC6A2 SLC7A11 SLC9D1 SMOC1 SNAPC5 SNRNP200 SNX29 SORD SOX30 SPATA24 SPCS3 SPG21 SPRYD3 SPSB3 SQLE SRD5A3 SRPRB STMN1 SUN2 SURF1 SYF2 SYNGR1 SYT9 TAP1 TBC1D7 TCF7L1 TDO2 TECR TEF TET2 TFDP1 TIAL1 TKTL1 TMED3 TMEM120B TMEM125 TMEM130 TMEM178A TMEM184B TMEM39A TMEM63A TMEM70 TMEM8B TMOD3 TMPRSS15 TNC TNFSF4 TNIP1 TNNT1 TOP3A TOX3 TPD52 TPI1 TPMT TPX2 TREM1 TRIB3 TRIM37 TRMT2B TRMT61A TSC22D2 TSLIG1 TST TTC23L TTC7A TTLL9 TUBA4A TUBE1 TUBG2 TYMS UBR4 UGDH UNC45A UNKL UPP1 UQCR10 UQCRB UQCRC1 URM1 USP22 USP33 USP45 UTP23 VANGL2 VEPH1 VILL VWA1 WASF2 WDR35 WFDC1 WIPI2 WNK2 WWP2 XRCC5 XRCC6 YARS1 YTHDF2 ZBED3 ZBTB34 ZDHHC1 ZDHHC17 ZMYND12 ZMYND8 ZNF219 ZNF250 ZNF367 ZNF426 ZNF507 ZNF512 ZNF605 ZNF706 ZNF740 ZNF780B ZNF791 ZNHIT2

Column: 41523_2021_329_MOESM4_ESM.xlsx-LumB_Vs_Basal-DIFFERENTIALLY_CO-EXPRESSED_GENES
Caption: Finally, D1 differential co-expression between healthy breast tissues and Her**2**  Supplementary Data 2
Genes (906): AAAS ABCA3 ABCC8 ABTB2 ACAN ACBD4 ACOT11 ACSF3 ACSL1 ACTA1 ACTR3 ACTR8 ADAM12 ADAMTS13 ADAMTS2 ADCK1 ADCY6 ADD1 ADM AFMID AGBL2 AGBL5 AGFG2 AHCYL2 AKAP12 AKAP8L ALK ALKBH4 ALKBH8 ALMS1 AMD1 AMT AMZ1 ANAPC2 ANKMY1 ANKS1B ANKS3 ANKZF1 ANO8 ANO9 ANTXR1 ANTXR2 AOPEP APBB1 ARFGAP3 ARFIP2 ARHGAP17 ARID2 ARIH2 ARL8B ARMC9 ARPC5 ARSG ASB1 ASB10 ASF1A ASPHD1 ASPN ATF6B ATG3 ATL3 ATP11B ATP13A2 ATP6V1C2 ATP6V1E1 AVL9 B2M B9D2 BAZ2A BAZ2B BCAP29 BCL11B BCL2L10 BCORL1 BICC1 BOC BOLA3 BRMS1L BTBD2 BTRC C14orf93 C1QL1 C1QTNF2 C2CD2L C2orf76 C5orf63 C6orf62 CA6 CACNA2D2 CACNB4 CACTIN CADM3 CALCOCO1 CAMK1D CAMTA2 CAPN9 CARD6 CARF CASZ1 CBFA2T2 CBR3 CCDC112 CCDC142 CCDC154 CCDC159 CCDC186 CCDC30 CCDC40 CCDC66 CCDC71 CCDC80 CCDC91 CCNE2 CD109 CD47 CD55 CDAN1 CDH11 CDHR3 CDK13 CDK20 CDKN3 CELF2 CELF6 CFAP184 CFAP69 CGNL1 CHAD CHCHD7 CHID1 CHKA CHN1 CHRD CHRDL2 CHST3 CHSY3 CISH CKLF CLASP2 CLCN7 CLIC4 CLNK CMTM5 CNGA1 CNIH4 CNKSR1 CNNM4 CNTN2 CNTROB COG7 COL10A1 COL11A2 COL6A3 COL8A1 COL8A2 COMMD8 COPB1 COPS5 COPZ2 COQ10A COQ9 CORO1C COX7A2 CP CPLX2 CPNE8 CPT1A CRISPLD1 CRTC2 CRY2 CSF2 CSRNP2 CST9 CSTF2 CTHRC1 CTSK CXXC1 CYC1 CYP2E1 CYP39A1 DAB2 DACT1 DAGLB DBI DBP DCAKD DEAF1 DENND11 DENND2C DEPDC1 DERL1 DFFB DGKD DHX34 DHX8 DIO2 DIP2A DIP2B DIS3L2 DLC1 DLX5 DLX6 DMAP1 DMRT1 DNAI1 DNAJA1 DNAJA4 DNAJC16 DNAJC27 DNAJC4 DNAJC9 DNALI1 DNPEP DOC2A DOK5 DPH3 DRG1 DTX3 DTYMK DUOX2 DUOXA1 DUSP4 E2F4 E4F1 EBAG9 ECE1 ECRG4 EFHC1 EFS EIF1AD EIF3A EIF4G2 EIF5A2 ELAVL3 ELMOD3 EML2 EMP1 ENTHD1 EPB41 EPDR1 EPHX4 ETFA ETS1 EXTL1 F5 FAAH FABP7 FAM193B FAM91A1 FANK1 FAP FBN2 FBXO7 FBXW4 FBXW8 FCHSD1 FCRLB FERMT2 FEZ1 FGD2 FGF10 FHIP1B FHIT FHL1 FIBCD1 FMN2 FMNL1 FMO1 FN1 FNDC1 FOXF2 FOXQ1 FREM2 FRMD5 FRMD6 FXR2 G6PC3 GAK GALNT13 GARNL3 GAS1 GATA3 GBA2 GBE1 GBF1 GCDH GCH1 GDPD2 GFAP GGA2 GGH GGT7 GHDC GIPR GJA3 GLRX2 GLS2 GLT8D2 GMPS GOLGA1 GOLGB1 GOLT1B GPC6 GPD1L GPHRB GPNMB GPR107 GPR19 GRAP GREM1 GRIK3 GRIPAP1 GSDMC GTPBP3 GTPBP8 GUK1 HAP1 HAPLN3 HAS2 HCN2 HDC HEBP2 HECA HIF1A HIGD1B HMCN2 HOOK2 HOPX HOXA1 HOXD8 HPSE HRH1 HUNK HYCC1 IDH3A IDUA IFT140 IFT172 IGFBP5 IGFBP7 IGSF9B IHO1 IKBKB IKZF4 IL12RB2 IL1R1 IL7 IMPA2 ING5 INPP5D INPP5J INTS1 IP6K1 IQCE ISM1 ITGA2B ITIH4 ITM2C ITPRIPL1 IVD JAKMIP3 KALRN KAT2A KBTBD12 KCNC2 KCNG1 KCNJ11 KCNK1 KCNK3 KCNS2 KCTD13 KDM3B KDM5C KDM6B KHDRBS1 KHDRBS3 KIAA0319L KIAA0753 KIAA0825 KIAA1549 KIAA1671 KIF12 KIF1B KIF21A KIF26B KLC2 KLF10 KLF12 KLF4 KLF5 KLK2 KLK8 KRABD2 KRT14 KRT32 KYNU LCN12 LCOR LEAP2 LEMD1 LETMD1 LFNG LGALS1 LGALS3 LGMN LGR6 LHX8 LLGL1 LMBR1L LOX LOXL4 LRP6 LRRC28 LRRC36 LRRC37A2 LRRC46 LRRC56 LRRN4 LTBP2 LUM LY96 LYVE1 MADD MAF MAMDC4 MAP3K12 MAP3K3 MAPKAPK3 MAPT MARK1 MATCAP1 MATN2 MAVS MBD6 MBIP MCTS1 MDFI MECP2 MED12 MEF2A MEFV MEGF11 MFAP3L MFGE8 MFSD6L MGAM MGAT3 MICALL1 MID1 MIF MIOS MITF MKKS MKNK2 MLLT1 MMD MME MMP1 MMP11 MMP12 MMP13 MOGS MON2 MORF4L1 MOXD1 MRAP2 MRAS MRC1 MRM1 MRPL13 MRPL15 MRPL3 MRPL39 MRPL47 MRPS11 MRPS28 MRPS6 MSRB3 MTERF3 MTFR1 MTHFD2 MTMR14 MUC17 MYADM MYG1 MYL9 MYLK MYO1E MYO7A NAE1 NANOS1 NCOA7 NDUFA6 NDUFAF4 NDUFB5 NDUFB8 NDUFB9 NECAB3 NEDD4 NEK10 NEURL1 NFATC3 NFIC NFIL3 NHERF2 NHSL3 NICN1 NISCH NNMT NPC1 NPRL3 NPY NR1D2 NR2F6 NRF1 NRP2 NSMCE2 NT5E NTAN1 NTAQ1 NUP133 NUP153 NUP43 NUP50 ODAD1 OFD1 OR2C1 OSBP OTUD7B P2RX2 P2RX4 PABPC3 PADI1 PAG1 PAICS PAN2 PARD3 PARP3 PAX1 PCBD2 PCDHB3 PCGF5 PCP2 PCSK4 PCTP PCYOX1L PDCD10 PDE1C PDGFRA PDIA3 PDP1 PDXDC1 PEBP4 PELP1 PENK PER3 PEX10 PEX13 PFAS PFDN4 PHF2 PHF7 PHKA2 PHKG2 PHLDB3 PHRF1 PHYHIPL PIAS4 PIERCE1 PIGQ PITPNB PKIA PKP4 PLA2G6 PLAAT1 PLAG1 PLCB1 PLCD4 PLEKHH1 PLEKHH3 PLIN2 PLIN5 PLOD2 PLS3 PLXNB1 PMP22 PNP PNPLA7 PODXL POFUT1 POLE4 POLL POLM POLR2F POLR2K POPDC3 PPA1 PPARD PPHLN1 PPIL1 PPIP5K1 PPP2R2B PPP2R3C PPP2R5B PPP3CA PRDX4 PRKAB1 PRKCD PRKD1 PRMT2 PRRG2 PRSS22 PRSS33 PRSS8 PSAT1 PSD4 PSMA3 PSMA4 PSMA7 PSMB1 PSMB2 PSMB5 PSMD14 PSMD7 PTDSS2 PTGER4 PTPRZ1 PTRH2 PWP1 QKI QTRT1 RAB17 RAB23 RAB27A RAB32 RAB5B RAD21 RAD50 RAD54L2 RALA RALGPS1 RAP2A RAPGEF3 RARRES1 RASSF10 RBM10 RBM15B RBX1 RCN2 RDH12 RELL2 REPS1 REV1 RGP1 RGS2 RHBDL1 RHO RHOC RHOQ RHOT1 RHOT2 RIMS4 RLBP1 RNF123 RNF139 RNF217 RNF24 RNMT ROGDI RPAIN RPL22L1 RPL30 RPL36A RPL38 RPLP1 RPRM RPS21 RPS27 RPS6KB1 RRP7A RSBN1L RSU1 RUFY2 RUNDC1 RYR1 S100A10 SACK1E SAMD4A SARM1 SBSN SCAMP4 SCD SCEL SCGN SCLY SCN1A SCRG1 SDC2 SDCBP SDR16C5 SEC31B SERPINB8 SERTAD4 SETD3 SFT2D1 SFXN2 SGCB SGK2 SH2B1 SH2B2 SH3GLB2 SH3PXD2A SHCBP1 SIK3 SIN3B SIRT3 SKIC2 SLC22A4 SLC22A5 SLC25A14 SLC25A35 SLC25A42 SLC25A45 SLC26A7 SLC27A4 SLC33A1 SLC36A4 SLC37A3 SLC39A5 SLC45A1 SLC4A7 SLC5A3 SLC6A2 SLIT1 SMOC1 SMURF2 SNAI2 SNAPC5 SNPH SNRPB2 SNRPG SNX29 SNX3 SNX5 SNX6 SNX7 SOD2 SOX30 SPATA4 SPG21 SPHK2 SPINK4 SPOCK1 SPSB3 SQLE SRD5A3 SRPX STAC2 STAP2 STK17B STK3 STK36 STK38 STKLD1 STON1 SUN2 SYMPK SYNCRIP SYNGAP1 SYNGR1 SYNM SYT11 SYT7 SYT9 TAF1B TAOK2 TAS2R4 TATDN1 TBC1D14 TBL3 TBPL1 TCF4 TCP11L1 TECR TEKT2 TFDP1 THAP4 THBS2 TIAL1 TIMM8A TIMP2 TKTL1 TMCO1 TMCO6 TMED3 TMEM120B TMEM126A TMEM145 TMEM167A TMEM175 TMEM178A TMEM219 TMEM38B TMEM39A TMEM63A TMEM63C TMEM64 TMEM65 TMEM70 TMEM8B TMPRSS15 TMPRSS6 TMUB2 TMX1 TNC TNFSF13B TNFSF4 TOLLIP TOP3A TOX TP53I11 TPD52 TPI1 TRAF3IP2 TRAF3IP3 TRAM1 TRIB1 TRIM29 TRIM3 TRIM37 TRIM41 TRIM62 TRIM66 TSC22D2 TSPAN2 TSPO TTC17 TTC23 TTC23L TTC7A TTLL9 TTYH1 TUBG2 UBE2E3 UBE2Q2 UBR5 UBXN10 UBXN11 UCN ULK4 UQCRB URGCP URM1 USP20 USP42 USP44 USPL1 UTP23 VGLL3 VPS39 VSNL1 WASF3 WDR19 WDR25 WDR35 WDR83 WFIKKN1 WIF1 WIPF3 WIPI2 WNK2 WNT16 WWP2 XAB2 XRCC5 XRCC6 XRN1 YWHAZ ZBED3 ZBTB22 ZBTB4 ZBTB49 ZDHHC1 ZEB1 ZFP3 ZFPM2 ZFYVE16 ZFYVE27 ZHX1 ZHX2 ZMIZ1 ZMYND8 ZNF18 ZNF250 ZNF282 ZNF3 ZNF48 ZNF513 ZNF516 ZNF609 ZNF653 ZNF706 ZNF740 ZNF780B ZNF786 ZNHIT2

Column: 41523_2021_329_MOESM4_ESM.xlsx-Her2_Vs_Basal-DIFFERENTIALLY_CO-EXPRESSED_GENES
Caption: Finally, D1 differential co-expression between healthy breast tissues and Her**2**  Supplementary Data 2
Genes (25): ACAN ACO2 ACY3 AOPEP BMAL2 CMTM5 DBI DLG4 EXTL1 GAS2L1 GDPD2 GK5 HRH1 HTR7 IL17B KIAA1549 MUC6 NGEF PLCB1 SCGN SCRG1 SLC16A8 TBC1D1 WWTR1 ZNF527
